Paper: PMC7538935
Gene lists read by software from the paper's tables and supplementary files (Rummagene). Names were converted to human gene symbols, whatever the organism studied; row order is not kept.

Column: 41598_2020_Article_73376.nxml--Pathway
Caption: with cancer pathways, including non-small-cell lung cancer, acute myeloid leukemia, and prostate cancer (Table **2**)  Fold-change in 8-oxoG enrichment in transcripts involved in cancer pathways after formaldehyde exposureAcute myeloid leukemiaIKBKBRELAZBTB16DUSP6Non-small-cell lung cancerFN1GADD45AITGA6ITGA2Prostate cancerMDM2ZEB1PLAT
Genes (25): KAT6A, RELA, ELP2, KDM5B, KAT5, GATAD2A, ELP4, PBRM1, E2F7, MCRS1, MDM2, BRCA1, SMARCA4, ARID1A, NCOR1, SETD2, KDM2A, EHMT2, CNOT9, KMT2C, GADD45A, HDAC8, ACTB, NBN, RBL2

Column: 41598_2020_Article_73376.nxml--Cancer_type
Genes (11): MDM2, FN1, PLAT, DUSP6, RELA, GADD45A, ZEB1, ITGA2, ITGA6, ZBTB16, IKBKB

Column: 41598_2020_73376_MOESM1_ESM.xlsx-Data_S1-Unnamed_1
Caption: Supplementary Information
Genes (311): MITF, TMEM258, PUS3, KPNB1, ARHGEF9, ADCY7, E2F7, PRDM10, RHOQ, HNRNPH3, PALM2AKAP2, SPHK1, RFXANK, NOTCH2, COQ2, INTS6, PCMT1, MLLT10, ST3GAL6, TIMP2, ASRGL1, KAT5, ZNF571, DENND3, PYCR1, PDCD10, PRR5L, TBL2, PHRF1, DNPEP, IL17RE, PLEKHA5, MAP2, MYL12B, DMPK, AMBRA1, NF2, SLC9A6, TUG1, ACP2, VAT1, PSMC3IP, MOGS, CLN3, RANBP3, RTF2, PBRM1, TCP11L1, RETREG3, TMED2, CLIP4, CNN3, GATAD2A, GSS, KAT6A, MADD, ZBTB14, BIVM-ERCC5, HNRNPC, MANBA, SLC38A9, SLC4A11, TRIM16, EPG5, SLC35A3, ELMO3, MEIS3, GART, DDAH1, TRIO, PPL, PTBP1, SNED1, ELP2, ZNF850, USP3, PPIP5K1, ITGA6, CELF1, KLHL13, PTPN21, VPS13A, FBXO25, CLTCL1, STK25, AFTPH, DARS2, DIAPH1, HSD17B4, DGCR2, MACF1, COG4, ORC6, CCBE1, ZNF746, CAMTA2, SNX25, ZEB1, STT3A, DDIAS, MYBBP1A, PRPS2, SERPINA1, SEMA3F, PITPNA, NGLY1, DHCR24, SIRT1, SACM1L, DDX3X, SETD2, BROX, NFIC, PAXIP1, IKBKB, MAP2K7, RTTN, SLC7A6, GLB1, CPM, PBXIP1, FN1, POGLUT1, MIA2, ERAP2, ESRP1, ELAPOR2, MIB2, WDR37, STX17, SAMD9L, MAP3K14, LPP, UBA5, KCTD20, SPATA31G1, TCTN3, MGST1, OXA1L, RBM14-RBM4, BLOC1S6, FEZ2, HERPUD1, EFHC1, CTNNB1, NR3C1, KDM2A, PLCB4, ZNF83, SLC39A11, DENND5A, CLDN7, SLC19A2, CCAR1, ASCC2, RNF111, ULK3, TMEM120A, CDK19, H2AC6, IPO4, MBNL1, MTHFD1L, ITGA2, TJP2, ZNF561, DST, RNF167, ZDBF2, LTBP1, PAN2, STAT3, GNPNAT1, RNF166, CTBP2, CD200, MGAT4B, RBL2, HPS1, NKRF, ACTN1, RELA, SMARCA4, SEZ6L2, EHMT2, ADAM17, HDAC8, NBN, KDM5B, PIGN, SLC35B2, NEDD4L, ITGBL1, CSTF1, RHBDD1, ZFP64, CEP78, BRCA1, YWHAZ, RAVER2, LIG1, ACTB, RARS1, UROD, ATG13, ELP4, N4BP2L2, POLM, GADD45A, PARP6, NUMB, PLAT, CEP170B, RCC1, STAM2, TAB3, SPIN3, REXO2, TMEM164, IPO5, MCRS1, MELK, NFATC3, MINDY2, RMDN1, ERP29, ZBTB16, PDXDC1, CCND3, NAV2, ATP13A2, ENOX2, ITPRID2, SNU13, XRCC4, SLC39A14, S100A16, PPT1, NCOR1, VPS4B, KIF24, CUTA, CNOT9, UQCC1, ELF1, EFNB2, ZNF331, ARHGAP45, A4GALT, SPATA20, ATP13A3, MPI, BCL2L11, RNF121, ZNF875, IFI16, METTL8, UVSSA, TPM4, NFS1, NTMT1, ARPC1B, ITGB6, DUSP6, HIVEP3, PITPNC1, PEX11B, AP1B1, ATF3, ATG9A, AP4E1, REEP3, FERMT1, DDX39B, FKBP8, RCL1, YTHDF3, CCNL1, PARP14, EML3, GFPT1, TGFBI, PRRG1, RPL13, INPP4B, CLIP1, SETD9, GTPBP2, CPLANE1, AGL, DPY19L1, SLC39A1, MIDEAS, ZNF268, SPSB2, CSNK1A1, DDX11, TMEM25, BZW1, ARID1A, CAMKK2, ZC3H7A, ZSWIM8, MDM2, USP36, YIPF1, COBL, FRMD8, DGCR8, RPGRIP1L, KMT2C

Column: 41598_2020_73376_MOESM1_ESM.xlsx-Data_S1-Unnamed_2
Caption: Supplementary Information
Genes (310): SACM1L, ATP13A2, CCBE1, BLOC1S6, MITF, ULK3, ENOX2, KAT6A, SLC7A6, NFIC, CUTA, BZW1, UVSSA, ZNF875, RPL13, UROD, RMDN1, RTTN, SLC39A14, ARHGEF9, OXA1L, ATG13, PRDM10, ELAPOR2, RHOQ, IFI16, PRPS2, TMEM258, IKBKB, ZSWIM8, RBM14-RBM4, MGAT4B, ARHGAP45, REXO2, RHBDD1, DENND5A, STK25, SNU13, TGFBI, TUG1, YTHDF3, RAVER2, CEP170B, BROX, CAMKK2, EPG5, ARID1A, ZEB1, DDAH1, PLEKHA5, TMEM120A, SLC38A9, NFS1, DDX11, CPM, SPATA31G1, INTS6, MLLT10, GSS, EML3, DDIAS, TCP11L1, RCL1, PBXIP1, ITGB6, LTBP1, METTL8, ATF3, DNPEP, N4BP2L2, PRR5L, SAMD9L, CAMTA2, ASCC2, RFXANK, RPGRIP1L, RARS1, CNN3, S100A16, ZNF571, DARS2, COQ2, CSNK1A1, DDX3X, PRRG1, SETD9, SLC19A2, EFHC1, HNRNPH3, AGL, HDAC8, ERAP2, KCTD20, CELF1, TRIM16, PDXDC1, ZFP64, ITGA2, CCAR1, SPHK1, FKBP8, GART, SLC4A11, MAP3K14, VPS4B, RNF121, AP4E1, GNPNAT1, SLC35A3, AP1B1, DHCR24, RELA, E2F7, HPS1, DPY19L1, KDM5B, DGCR8, MINDY2, TMED2, CLTCL1, SNED1, MIB2, ITPRID2, ZDBF2, MANBA, ACP2, ASRGL1, ORC6, KIF24, CSTF1, PBRM1, MAP2, TMEM164, ZNF850, RNF167, CNOT9, PITPNA, MBNL1, NFATC3, NOTCH2, EHMT2, PPT1, USP36, MADD, MTHFD1L, STAM2, PAXIP1, EFNB2, RCC1, CPLANE1, KPNB1, IPO4, ELP4, SERPINA1, NKRF, ZBTB16, CLIP4, PUS3, COBL, CCNL1, BIVM-ERCC5, BRCA1, NF2, RTF2, ST3GAL6, LPP, SETD2, TBL2, DMPK, CTNNB1, ZNF746, CTBP2, PSMC3IP, WDR37, PLAT, DST, FERMT1, SMARCA4, GATAD2A, ESRP1, RNF111, A4GALT, ACTN1, NCOR1, SPATA20, GTPBP2, TRIO, PEX11B, DGCR2, MPI, PHRF1, SEMA3F, H2AC6, PTPN21, CLDN7, ATG9A, KMT2C, NR3C1, PAN2, KLHL13, ITGBL1, AFTPH, TJP2, REEP3, HERPUD1, ZC3H7A, GADD45A, FN1, PIGN, STAT3, PPL, ELF1, MACF1, COG4, SIRT1, ITGA6, ZNF268, CLN3, PARP6, NAV2, TAB3, HIVEP3, VAT1, ARPC1B, RANBP3, NUMB, PPIP5K1, USP3, ELP2, PARP14, IPO5, ACTB, RBL2, RNF166, UQCC1, ELMO3, SNX25, TMEM25, INPP4B, TIMP2, CDK19, DIAPH1, CD200, NTMT1, ZNF83, ATP13A3, ERP29, DDX39B, MDM2, RETREG3, MYBBP1A, PLCB4, MOGS, SPIN3, SLC39A1, CCND3, YWHAZ, XRCC4, NBN, MIA2, SEZ6L2, GFPT1, YIPF1, HNRNPC, KDM2A, FEZ2, ZNF331, MELK, MGST1, CEP78, BCL2L11, UBA5, DUSP6, MIDEAS, VPS13A, TCTN3, LIG1, PDCD10, STT3A, POLM, FRMD8, ZBTB14, SLC39A11, TPM4, STX17, PYCR1, FBXO25, MAP2K7, AMBRA1, NGLY1, POGLUT1, NEDD4L, MYL12B, PTBP1, MEIS3, PCMT1, ADAM17, KAT5, SPSB2, SLC9A6, DENND3, PITPNC1, IL17RE, ZNF561, SLC35B2, CLIP1, MCRS1, GLB1, ADCY7, HSD17B4

Column: 41598_2020_73376_MOESM1_ESM.xlsx-Data_S3-Data_S3_STRING_network_analysis_for_Formaldehyde-induced_oxidized_transcripts
Caption: Supplementary Information
Genes (307): CPM, CLIP1, MYBBP1A, MPI, GTPBP2, NFIC, EML3, DDX3X, CNOT9, TCTN3, CTNNB1, TAB3, DDAH1, LIG1, RBL2, MOGS, SIRT1, PARP14, CUTA, CLN3, SLC35A3, MIB2, HIVEP3, FRMD8, CLTCL1, ZNF571, FN1, IKBKB, CEP170B, HNRNPC, PITPNC1, DARS2, COG4, RNF111, REXO2, AFTPH, GNPNAT1, ZNF268, NTMT1, SPHK1, GLB1, SAMD9L, PALM2AKAP2, RNF166, NGLY1, SLC39A11, PDCD10, RNF167, SPIN3, PLAT, USP3, MAP3K14, EHMT2, PEX11B, ARPC1B, RELA, DDX11, VPS13A, SLC4A11, NR3C1, METTL8, ELP2, PAXIP1, PTPN21, PARP6, NF2, USP36, TPM4, RTTN, ELF1, ACTB, PPL, RANBP3, MADD, ATP13A3, TRIO, ENOX2, STK25, SETD9, GFPT1, SETD2, MBNL1, CSNK1A1, ATG13, RCL1, H2AC6, PBRM1, BROX, PRDM10, SPSB2, ZNF850, NUMB, SLC39A14, KCTD20, NCOR1, CCBE1, ASRGL1, SLC9A6, DIAPH1, BCL2L11, FKBP8, FBXO25, DENND5A, SLC38A9, KDM5B, MITF, ERAP2, ZBTB14, MANBA, S100A16, PRR5L, TMEM164, ZDBF2, CCND3, REEP3, ITGA6, DPY19L1, ERP29, RCC1, CD200, ADCY7, ITGA2, GADD45A, ULK3, VAT1, CDK19, RAVER2, INPP4B, KDM2A, GATAD2A, MGAT4B, NBN, KMT2C, ZEB1, PCMT1, E2F7, PHRF1, ORC6, BZW1, CELF1, TBL2, ZFP64, MYL12B, PRPS2, NKRF, ESRP1, SNX25, RTF2, DMPK, UQCC1, EFNB2, TIMP2, ARHGAP45, AP4E1, MGST1, TJP2, ZNF746, DGCR8, MTHFD1L, MAP2, SNU13, BLOC1S6, ARID1A, IPO4, HPS1, RETREG3, KAT5, YWHAZ, PTBP1, ZNF83, GART, AGL, RNF121, DDX39B, PRRG1, ZNF561, MELK, ARHGEF9, TRIM16, ST3GAL6, STAM2, ZBTB16, MEIS3, PPT1, TCP11L1, MINDY2, SLC7A6, ELAPOR2, DUSP6, CNN3, SERPINA1, CLIP4, SEZ6L2, ACP2, XRCC4, PPIP5K1, ATG9A, TMED2, WDR37, PLEKHA5, SLC35B2, YIPF1, SNED1, MLLT10, LTBP1, CTBP2, RHBDD1, ELMO3, ITGBL1, RHOQ, FEZ2, CAMTA2, POGLUT1, KAT6A, KIF24, SLC39A1, INTS6, HSD17B4, ADAM17, SPATA20, ASCC2, MIA2, NOTCH2, NFATC3, TMEM258, KPNB1, STAT3, MAP2K7, YTHDF3, DST, IPO5, ZSWIM8, ATP13A2, PBXIP1, EPG5, MCRS1, PSMC3IP, NEDD4L, UVSSA, PLCB4, ELP4, DGCR2, MACF1, SLC19A2, RARS1, KLHL13, CLDN7, PUS3, PAN2, SEMA3F, A4GALT, RBM14-RBM4, BIVM-ERCC5, MDM2, HERPUD1, POLM, NAV2, DNPEP, CCAR1, CCNL1, IL17RE, RMDN1, CEP78, COBL, UBA5, CSTF1, OXA1L, LPP, PYCR1, SPATA31G1, UROD, PDXDC1, STX17, RFXANK, PIGN, ATF3, DDIAS, TGFBI, AMBRA1, ZC3H7A, IFI16, FERMT1, STT3A, NFS1, ITGB6, N4BP2L2, COQ2, ZNF331, EFHC1, SACM1L, DHCR24, GSS, DENND3, TMEM120A, RPGRIP1L, AP1B1, HDAC8, HNRNPH3, MIDEAS, CAMKK2, ZNF875, ACTN1, RPL13, PITPNA, TMEM25, SMARCA4, VPS4B

Column: 41598_2020_73376_MOESM1_ESM.xlsx-Data_S4-Unnamed_1; 41598_2020_73376_MOESM1_ESM.xlsx-Data_S4-Unnamed_2
Caption: Supplementary Information
Genes (123): NDUFC1, DDX19A, SERPINA1, ZSCAN32, DDAH1, NUB1, NR2C1, PML, MAP1B, TCF3, KMT2A, SP100, PRDM15, SCAF4, GATAD2B, ARMC5, SFXN3, PANX1, CUL9, BRCA1, ARL13B, NEDD4, RRP12, MBNL1, PLEKHA2, NAPEPLD, GCH1, ZNF211, LEPROT, ZMYM1, IST1, PTPRJ, APTX, MFGE8, PIGQ, ZEB1, CCNA2, FNIP1, PICK1, ADGRF4, BRD7, UROD, MAP7, CENPT, SFXN2, HYOU1, COL12A1, QKI, ORAI2, SAMD8, SMG7, SACS, COQ2, PEAR1, CDCA7L, NPM3, LGALS8, SRI, KLC1, TMEM125, PLXNB1, MTHFR, WDR90, MAPK3, ALG8, SMARCA4, SRSF2, DDHD2, ANKRD13D, GBA2, CDCA7, LIG1, VPS28, CAMTA2, TFG, PRKACB, DIAPH3, NDFIP2, YAF2, RPS6KB2, ZNF687, FSTL3, ZFP90, LITAF, GTPBP10, ANKRD13B, DOCK9, CCSAP, HARS1, HNRNPU, ITGA2, CD82, M6PR, OPA1, FLNA, TOP3B, SLC6A6, RBM39, STAT4, ADAM15, ASAH1, MPDZ, GOSR2, LIMK2, DDX3X, ESRP1, OXNAD1, STIL, PRDM2, CHD1L, CNN3, NCOA1, ECSIT, CCDC88A, PLEKHG5, SYT8, TPM1, CNOT6L, TBCE, EHMT2, IRAK4, PPT2, ABCC4

Column: 41598_2020_73376_MOESM1_ESM.xlsx-Data_S5-Unnamed_1
Caption: Supplementary Information
Genes (121): PIGN, CLIP1, ASPM, SNED1, PARD3, MEF2A, MIA2, UROD, ZNF506, TARDBP, ENOX2, NNMT, ARV1, TTC3, UBE3A, HNRNPH3, EFNB2, RAD17, SNRPD3, NBPF11, VPS4B, ZBTB14, INO80, FRS2, ENC1, DST, RBMXL1, RIPOR1, ZNF83, PARP6, SPG7, LAYN, PTMS, UNKL, DENND5A, MLLT10, POLR2I, ZNF343, MBTD1, ADGRL2, CSTF1, PITPNA, CUL4A, GOSR2, TFG, GAB1, PDCD6IP, ZEB1, ENO1, MBNL1, PEX11B, MIPOL1, SLC35B2, PHF20L1, LHFPL2, MAP3K4, ST3GAL6, PRRG1, LIG1, DDAH1, ITGAV, KMT2C, GAPVD1, FIGNL1, MAP3K14, SETDB1, ZNF317, NARS1, YTHDF2, H2AC6, NEIL2, TACC2, YTHDF3, BCL2L11, BIVM-ERCC5, LPP, PPP1R12A, RAVER2, PAXIP1, HIPK3, MED17, RGS19, ZNF277, SEMA3F, DGCR2, POLM, PYCR1, HNRNPC, NOP2, OXA1L, PHF19, ZNF512, GLOD4, NBPF3, ELP4, NDUFB5, GTPBP2, MAP2, ADAP1, CHERP, USP36, TCF7L2, NR3C1, IKZF2, DDIAS, MAP7, IFI16, CD46, ITGA7, UBA5, ANXA2, HDAC8, ECE1, CAMKK2, PEAR1, TIPARP, ULK3, ARFGAP2, TRRAP, ADAM17, CEP78

Column: 41598_2020_73376_MOESM1_ESM.xlsx-Data_S5-Unnamed_2
Caption: Supplementary Information
Genes (122): PEX11B, RAVER2, POLM, SEPTIN2, ZEB1, NR3C1, NBPF11, GAB1, PYCR1, MEF2A, ZNF506, UBA5, BIVM-ERCC5, ARV1, CUL4A, ECE1, ZNF343, HNRNPH3, GAPVD1, TCF7L2, NEIL2, ZNF512, RAD17, CHERP, RGS19, NOP2, VPS4B, ARFGAP2, YTHDF3, CD46, ENOX2, DGCR2, SLC35B2, PHF19, GLOD4, DST, ADAM17, LHFPL2, KMT2C, LAYN, PRRG1, HIPK3, EFNB2, NBPF3, MAP7, LIG1, MBTD1, MLLT10, TFG, TIPARP, TTC3, INO80, UNKL, TARDBP, HDAC8, NNMT, MBNL1, ADAP1, CSTF1, ITGAV, OXA1L, TRRAP, ADGRL2, DDAH1, H2AC6, HNRNPC, PTMS, PHF20L1, SNED1, YTHDF2, CAMKK2, RIPOR1, PPP1R12A, IFI16, MAP3K4, PDCD6IP, DDIAS, MIA2, ST3GAL6, ASPM, PEAR1, MAP2, ZNF317, ENO1, ANXA2, RBMXL1, PITPNA, SETDB1, SEMA3F, SPG7, GTPBP2, UROD, ZNF277, UBE3A, NDUFB5, PIGN, MIPOL1, BCL2L11, ELP4, DENND5A, USP36, PARD3, ZBTB14, IKZF2, POLR2I, NARS1, TACC2, ZNF83, ITGA7, CEP78, PAXIP1, FRS2, SNRPD3, PARP6, ULK3, MED17, CLIP1, LPP, GOSR2, MAP3K14, FIGNL1, ENC1

Column: 41598_2020_73376_MOESM1_ESM.xlsx-Data_S6-Unnamed_1; 41598_2020_73376_MOESM1_ESM.xlsx-Data_S6-Unnamed_2
Caption: Supplementary Information
Genes (47): SNED1, CLIP1, ST3GAL6, ZNF83, PYCR1, LIG1, CSTF1, UBA5, EFNB2, LPP, SLC35B2, PEX11B, BIVM-ERCC5, DDIAS, HDAC8, IFI16, VPS4B, PARP6, BCL2L11, DDAH1, CAMKK2, H2AC6, PAXIP1, HNRNPC, RAVER2, PITPNA, SEMA3F, KMT2C, HNRNPH3, ZBTB14, POLM, ADAM17, CEP78, GTPBP2, ELP4, ULK3, OXA1L, MAP3K14, PRRG1, MAP2, ENOX2, MIA2, USP36, DGCR2, DENND5A, YTHDF3, DST
